Paper: PMC3472952
Source: Rummagene, which extracts columns of genes from supplementary tables. Genes are given as human symbols even where the study used another organism, and not in the table's order.

Column: rado-46-03-213.pdf-10-Unnamed_0
Genes (16): EPOR, CASP3, GAPDH, CASP9, BAX, BCL2, BBC3, JUN, YWHAZ, PMAIP1, BAD, FOS, BCL2L1, TP53, HPRT1, ACTB
